Paper: PMC6735664
Gene lists read by software from the paper's tables and supplementary files (Rummagene). Names were converted to human gene symbols, whatever the organism studied; row order is not kept.

Column: esmoopen-2019-000554.nxml--Unnamed_0
Caption: Sequence Tagged databases for proteins with homology to other members of the B7 family (**table 1**)  Homology between hB7x and other members of the B7 familyB7-1B7-2B7hPD-L1PD-L2B7-H3
Genes (6): CD274, CD276, CD80, CD86, ICOSLG, PDCD1LG2
